Gene lists read by software from the paper's tables and supplementary files (Rummagene). Names were converted to human gene symbols, whatever the organism studied; row order is not kept.

Genes (5): AKR1C3, CAMKMT, PGC, SRC, TRAT1
Column: 41392_2023_Article_1651.nxml--Family
Caption: regulators exert their function will potentiate the development of a pan-disease therapeutic regime. Table **2**  Transcriptional co-activators across the deadliest cancer typesADA3ARA70BCL9/BCL9LBRD4CBP/p300CITED2COLCA2CRTC1CRTC2DDX17DDX27DDX5EYA2HBxKMT2AMRTFPC4PIWIL1PPM1GSET7SETD8SRCTRIM24TRIM28VGLL1YAP/TAZZNF282

Genes (12): BRD4, CITED2, DDX3X, DDX41, KMT2A, KMT2B, KMT2C, KMT2D, MEFV, PML, SETD2, TRIM37
Column: 41392_2023_Article_1651.nxml--Gene

Genes (21): BRD4, CITED2, CRTC1, CRTC2, DDX17, DDX27, DDX5, EYA2, KMT2A, KMT5A, NCOA4, PIWIL1, POU2AF3, PPM1G, SETD7, SRC, TADA3, TRIM24, TRIM28, VGLL1, ZNF282
Column: 41392_2023_Article_1651.nxml--Transcriptional_co-activators

Paper: PMC10641101
